Gene lists read by software from the paper's tables and supplementary files (Rummagene). Names were converted to human gene symbols, whatever the organism studied; row order is not kept.

Genes (89): ATF4 CDX1 PBX1 SP1 ZEB1 MAX CENPB JUN HNF1A YY2 NFATC3 KLF5 TCF7L2 NRF1 ELK4 RUNX1 E2F2 RFX5 SOX4 NR3C1 GATA3 NFYB CUX1 MAFF ZBTB7B REST TCF3 LIN54 MAFG TEAD3 FOXP1 FOXH1 HNF4A NFYA OTX2 TP53 MEF2A RUNX3 TGIF1 HIC2 MTF1 TBXT ESRRB HSF1 SRF HLTF HINFP HMBOX1 RREB1 CTCF TFAP2C HLF GATA2 NR2C2 ZBTB33 ELF3 MYBL1 MYBL2 GLIS3 XBP1 ZBTB7A E2F1 TFCP2 PHOX2A GLI2 ZIC3 ZNF143 TBP E2F7 NFKB1 FOXO3 THAP1 RFX2 EVX1 PLAG1 PRDM1 NFIX POU4F2 SREBF2 YY1 NFIL3 IRF1 EOMES EBF1 E2F6 ELF1 CREB1 CREB3 HOXC13
Column: supp_gr.272468.120_Supplemental_Table_S2_.xlsx-PCC_0_65_SimilarTFBS-Unnamed_1
Caption: Supplemental Material

Genes (47): GBX2 IRF9 SMAD3 TBP GLIS2 GRHL1 STAT1 ESRRA ZNF354C POU5F1B MAFK ETS1 MAX TFAP2A CDX2 SP2 SOX21 HSF1 MEIS2 EBF1 RFX2 MEF2A ELF1 HOXC12 IRF1 HINFP NKX6-2 FOXO6 NFAT5 E2F8 CEBPG TGIF2 SP1 EN2 GMEB2 NR3C1 MGA RELA E2F4 TP73 CREB3L1 TEAD4 E2F1 POU2F1 SRF LEF1 HNF1A
Column: supp_gr.272468.120_Supplemental_Table_S2_.xlsx-PCC_0_65_SimilarTFBS-Unnamed_2
Caption: Supplemental Material

Genes (28): TFAP4 NFIC TEF JUND HSF2 TFAP2A TBX4 NFKB1 GATA2 TP53 E2F1 CUX2 MSX2 ESX1 HOXD11 RFX5 POU4F1 NFATC2 RARA SP1 TEAD1 LHX6 MEF2B MSC ETV6 TFAP2B SRF STAT1
Column: supp_gr.272468.120_Supplemental_Table_S2_.xlsx-PCC_0_65_SimilarTFBS-Unnamed_3
Caption: Supplemental Material

Genes (15): TFE3 FOXO4 ERF GATA3 MEF2D TEAD1 HLF POU6F1 RFX3 NFE2L2 CREB1 STAT1 E2F3 PKNOX1 NFKB1
Column: supp_gr.272468.120_Supplemental_Table_S2_.xlsx-PCC_0_65_SimilarTFBS-Unnamed_4
Caption: Supplemental Material

Genes (13): FOXO3 ZNF410 YY1 HEY1 RXRB PAX3 ID4 GABPA PRRX1 TFAP2C NFKB2 STAT3 KLF16
Column: supp_gr.272468.120_Supplemental_Table_S2_.xlsx-PCC_0_65_SimilarTFBS-Unnamed_5
Caption: Supplemental Material

Genes (9): ETV4 TP53 EN1 ZNF740 BCL6B TCF4 PKNOX2 E2F3 NFKB1
Column: supp_gr.272468.120_Supplemental_Table_S2_.xlsx-PCC_0_65_SimilarTFBS-Unnamed_6
Caption: Supplemental Material

Genes (7): SP4 JUNB FOXG1 ELK1 USF1 EBF1 HNF4A
Column: supp_gr.272468.120_Supplemental_Table_S2_.xlsx-PCC_0_65_SimilarTFBS-Unnamed_9
Caption: Supplemental Material

Genes (196): KLF13 RARA SMAD3 TP73 ETV4 NFATC2 MAFG IRF1 MLX USF2 MAX IRF9 ELK3 MEF2B FOXO3 TGIF1 TFAP4 TFAP2C ZBTB7B YY2 SRF GABPA ATF4 THAP1 ELK1 ZNF740 PKNOX2 NFIX FOSL1 ZBTB7A CREB3 GLIS3 HOXC13 POU4F2 NFIL3 FOXH1 CUX1 POU2F1 HINFP ZNF143 REST SP3 ELF3 E2F2 EVX1 CENPB RFX2 NFKB1 MAFF E2F1 FOXG1 CTCF GMEB2 ZEB1 LHX6 SREBF1 SP2 KLF16 RELA MEF2A ZNF354C TFE3 TFAP2B TP53 OTX2 SOX4 TEAD1 HOXC12 E2F6 TBX4 MAFK MYBL1 RUNX3 RFX3 CDX2 NFATC3 GBX2 PHOX2A PRDM1 E2F7 NKX6-2 TEAD3 NFE2 JUND NFAT5 RXRB MEF2D MTF1 YY1 MYBL2 PKNOX1 MSX2 LIN54 JUN NFYA XBP1 CEBPG RREB1 TFAP2A EN1 ELF1 FOXP3 ESRRB EN2 FOXO4 CREB1 E2F8 CDX1 HOXD11 GATA3 TCF4 STAT1 NRF1 PAX3 SOX21 ATF7 MNT DBP ESRRA MGA ERF NR2C2 ZIC3 E2F3 MZF1 NFYB TGIF2 HNF4A GRHL1 ZNF410 TEF JDP2 TEAD4 SPIC POU6F1 BCL6B FOXO6 HSF1 ESX1 HNF1A E2F4 ID4 TFCP2 HSF2 CLOCK CUX2 RFX5 EBF1 TFEB FOXP1 HEY1 KLF5 FOXD1 PRRX1 MEIS2 GLIS2 MSC NFIC STAT3 USF1 ELF4 LEF1 POU4F1 HIC2 ZNF263 HLF HLTF JUNB GATA2 TBXT ELK4 SREBF2 PBX1 NR3C1 CREB3L1 ETV5 ETV3 ETS1 TCF7L2 TBP POU5F1B ZBTB33 GLI2 SP1 NFKB2 EOMES NFE2L2 MLXIPL HMBOX1 PLAG1 TCF3 RUNX1 SP4 ETV6 BHLHE40 ETV1
Column: supp_gr.272468.120_Supplemental_Table_S2_.xlsx-LASSO_349_TFBS-Unnamed_1
Caption: Supplemental Material

Genes (45): IRF1 NRF1 RREB1 LIN54 ELF1 E2F2 HNF1A ZNF143 RFX5 POU4F2 NFIL3 E2F1 FOXO3 HSF1 SOX4 HLTF TBP SP1 ELK4 ZIC3 TP53 GATA3 RUNX1 HOXC13 ESRRB ZNF263 TCF7L2 ZBTB33 CENPB EOMES KLF5 ZBTB7A GATA2 HINFP OTX2 TFCP2 MEF2A HLF RUNX3 TEAD3 PRDM1 NFYA NFKB1 TFAP2C FOXH1
Column: supp_gr.272468.120_Supplemental_Table_S3_.xlsx-70_Diverse_TFBS_Used-Unnamed_1
Caption: Supplemental Material

Paper: PMC8015845
